Gene lists read by software from the paper's tables and supplementary files (Rummagene). Names were converted to human gene symbols, whatever the organism studied; row order is not kept.

Genes (6): CXCL1, IL10, IL2, IL4, IL5, IL6
Column: v1.xml-Table_2-Cytokine_pg_ml

Paper: PMC7172005
